Gene lists read by software from the paper's tables and supplementary files (Rummagene). Names were converted to human gene symbols, whatever the organism studied; row order is not kept.

Genes (34): EGFR, GLI2, CDKN1A, FLT3, CDKN2A, FZD7, DTX1, IGF1R, FGFR3, INS, FGFR4, FGFR2, GLI3, FOLR1, FLT1, FGF8, AKT1, BRAF, EIF4G3, IGF2, FGFR1, HOXB13, AKT2, CA9, ARID1A, AKT3, CTNNB1, DTX2, IGF2R, HAVCR2, DTX3, ADRA1A, HES4, HMGA2
Column: 44321_2025_212_MOESM1_ESM.pdf-0-Genes

Genes (39): TP53, PIK3CA, SF3B1, KRT14, MMP8, ZNRF3, ROS1, WNT3A, KMT2C, MUS81, KAT6B, MDM4, SPINK1, MTOR, RPTOR, MET, IRS4, YAP1, VEGFD, PDGFD, PDGFA, MMP9, MYCN, KDR, SMO, MDM2, KMT2D, PDGFRB, NRAS, KRAS, PDGFRA, SHMT1, VEGFA, RIF1, IRS1, PLCG1, LGR5, IRS2, RNF43
Column: 44321_2025_212_MOESM1_ESM.pdf-1-INSR

Genes (26): FLT3, DTX1, GLI2, ADRA1A, DTX3, AKT3, FOLR1, FGFR3, AKT2, EGFR, BRAF, EIF4G3, FGFR1, AKT1, CDKN2A, FLT1, FZD7, CA9, GLI3, FGF8, DTX2, ARID1A, CTNNB1, FGFR2, FGFR4, CDKN1A
Column: 44321_2025_212_MOESM1_ESM.pdf-2-Genes

Genes (47): PDGFRB, MDM4, PLCG1, SF3B1, RPTOR, MDM2, SMO, MMP9, MTOR, MMP8, KRT14, KAT6B, RNF43, RIF1, KRAS, KMT2D, IRS2, HMGA2, INSR, IGF1R, VEGFD, MET, YAP1, IGF2, IRS4, PDGFD, HES4, IRS1, KMT2C, WNT3A, ROS1, NRAS, TP53, PDGFA, ZNRF3, MYCN, IGF2R, SPINK1, SHMT1, KDR, INS, MUS81, LGR5, HOXB13, PDGFRA, PIK3CA, VEGFA
Column: 44321_2025_212_MOESM1_ESM.pdf-3-HAVCR2

Paper: PMC11982353
